Paper: PMC12797969
Gene lists read by software from the paper's tables and supplementary files (Rummagene). Names were converted to human gene symbols, whatever the organism studied; row order is not kept.

Column: 42523_2025_Article_497.nxml-Table_2-Cluster_ID
Genes (13): MAB21L3, ACKR2, UBA7, C3, DIO2, C4A, PRB3, C6, BAG6, C6orf47, C5, C2, CENPX
